Paper: PMC4425463
Gene lists read by software from the paper's tables and supplementary files (Rummagene). Names were converted to human gene symbols, whatever the organism studied; row order is not kept.

Column: mmc1.pdf-6-Gene; mmc2.pdf-58-Gene
Caption: Document S1. Supplemental Experimental Procedures, Figures S1 and S2, and Tables S1–S5
Genes (17): ADORA2A BLK CEL EPS8L3 FAIM FGD2 GLI3 GSG1 HDC NCR1 OSBPL5 OTX1 PPFIA1 PTPN7 SFT2D3 TXK ZNF22
